Source: Rummagene, which extracts columns of genes from supplementary tables. Genes are given as human symbols even where the study used another organism, and not in the table's order.

Genes (126): ACAN, ADAMDEC1, AK1, ANPEP, APOA1, APOA4, APOC1, APOC3, APOD, APOE, ATRN, BCHE, BLVRB, BTD, C4BPA, C7, CA1, CA2, CACNA2D1, CAT, CD14, CD163, CD248, CD5L, CDH13, CDH5, CKM, CLEC3B, CLSTN1, CLU, CNDP1, COL1A1, COLEC11, COMP, CPB2, CPN1, CPN2, CPQ, CR2, DBH, DPP4, DSG2, ECM1, ENO1, F11, FBLN1, FCGBP, FCN3, FLNA, FUCA2, GP1BA, GP5, GPLD1, GPX3, HBA1, HGFAC, HYOU1, IGFALS, IGFBP3, IGFBP5, IGLL5, KRT5, LAMP1, LBP, LCAT, LCP1, LDHA, LGALS3BP, LILRA3, LPA, LRG1, LUM, MAN1A1, MASP1, MASP2, MBL2, MCAM, MEGF8, MINPP1, MST1, MYOC, NCAM1, NCAM2, NID1, OMD, ORM1, PCOLCE, PCSK9, PDGFRB, PDLIM1, PEPD, PFN1, PLEK, PNP, PON1, POSTN, PRDX2, PRG4, PROCR, PROS1, PTPRG, QSOX1, S100A12, S100A8, S100A9, SECTM1, SELENBP1, SELENOP, SERPINA5, SHBG, SOD3, SPP2, TAGLN2, TGFBI, THBS1, THBS4, TLN1, TNXB, UBE3B, VASN, VCAM1, VNN1, VTN, VWF, YWHAZ, ZYX
Column: mmc1.xlsx-Fig1-Unnamed_2
Caption: Supplemental Fig. 1 Confirmation of the cross-sectional changes in sera from NI, converter (CO), LTBI, and active TB (ATB) groups. Discovery (Disc) data were acquired by untargeted tandem mass spectrometry analysis and the results compared to the targeted MRM based analysis (Qualif). Shown are protein expression change ratios. The significant changes (p < 0.05) are color-coded red for increased and blue for decreased expression ratios, respectively. The justification for each protein's inclusion in the MRM assay is indicated.Supplemental Fig. 2 Discovery study (ZDN). Discovery data were acquired by untargeted tandem mass spectrometry analysis. Shown are protein expression change ratios from non-infected (NI), converter (CO), latent TB (LTBI), and active TB (ATB) groups. The significant changes (p < 0.05) are color-coded red for increased and blue for decreased expression ratios, respectively. Significant values are indicated in bold. Protein (2a) and peptide (2b) level results are shown on separate tables DI = differential expression.Supplemental Fig. 3 MRM qualification study on discovery samples (ZHH). MRM data were acquired by targeted mass spectrometry analysis. Shown are protein expression change ratios from non-infected (NI), converter (CO), latent TB (LTBI), and active TB (ATB) groups. The significant changes (p < 0.05) are color-coded red for increased and blue for decreased expression ratios, respectively. Significant values are indicated in bold. Protein (3a) and peptide (3b) level results are shown on separate tables DI = differential expression, DR = detection rate.Supplemental Fig. 4 Verification 1 study (ZHS). MRM data were acquired by targeted mass spectrometry analysis. Shown are protein expression change ratios from non-infected (NI), converter (CO), latent TB (LTBI), active TB (ATB) groups, and from subjects which converted to TST + at 3 months. The significant changes (p < 0.05) are color-coded red for increased and blue for decreased expression ratios, respectively. Significant values are indicated in bold. Protein (4a) and peptide (4b) level results are shown on separate tables DI = differential expression, DR = detection rate. D1 = baseline time point, M3 = 3 month time point, M6 = 6 month time point

Genes (454): A1BG, A2M, ABI3BP, ABRACL, ACAN, ACE, ACTN1, ADA2, ADAMDEC1, ADAMTS13, ADARB1, ADGRG6, AFM, AGT, AHSG, AIFM1, AK1, ALAD, ALB, ALCAM, ALDH1A1, ALDOA, ALDOB, AMBP, ANG, ANGPTL3, ANPEP, AOC3, APCS, APOA1, APOA2, APOA4, APOB, APOC1, APOC2, APOC3, APOC4, APOD, APOE, APOF, APOL1, APOM, APP, ARHGDIB, ART3, ATRN, AXL, AZGP1, B2M, B3GNT2, BCHE, BLTP2, BLVRB, BPGM, BST1, BTD, C1QC, C1R, C1RL, C1S, C2, C3, C4B, C4BPA, C5, C7, C9, CA1, CA2, CACNA2D1, CALM1, CALR, CALU, CAP1, CAT, CAVIN2, CBLN4, CD109, CD14, CD163, CD248, CD44, CD59, CD5L, CD84, CD93, CDH1, CDH13, CDH2, CDH5, CETP, CFD, CFHR4, CFP, CGA, CHGA, CHI3L1, CHIT1, CHL1, CILP2, CKM, CLC, CLEC3B, CLSTN1, CLU, CNDP1, CNN2, CNTFR, CNTN1, COL18A1, COL1A1, COL6A1, COL6A3, COLEC10, COLEC11, COMP, CORO1A, COTL1, CP, CPB2, CPN1, CPN2, CPQ, CR2, CRHBP, CRP, CRTAC1, CSF1R, CSH1, CSRP1, CST3, CST6, CTBS, CTSA, CTSD, CTSZ, DAG1, DBH, DBNL, DCD, DPEP2, DPP4, DSC1, DSC2, DSC3, DSG2, ECM1, EFEMP1, EGFR, EHD3, ENDOD1, ENG, ENO1, ENO3, ENPP2, EXT2, EXTL2, F10, F11, F12, F13A1, F13B, F2, F5, F7, F9, FAH, FAM20C, FAM3C, FBLN1, FBN1, FCGBP, FCGR3A, FCGR3B, FCN1, FCN2, FCN3, FERMT3, FETUB, FGA, FGL2, FKBP1A, FLNA, FLT4, FN1, FRMPD1, FSTL1, FTH1, FTL, FUCA1, FUCA2, GAPDH, GGH, GNPTG, GOLM1, GOT1, GP1BA, GP5, GPI, GPLD1, GPX3, GSN, GSTO1, GSTP1, H4C1, H6PD, HABP2, HBA1, HBB, HBD, HGFAC, HP, HPR, HPSE, HPX, HRG, HRNR, HSP90B1, HSPA5, HSPB1, HSPG2, HYOU1, ICAM1, ICAM2, ICAM3, ICOSLG, IDH1, IGF1, IGF2, IGF2R, IGFALS, IGFBP1, IGFBP2, IGFBP3, IGFBP4, IGFBP5, IGFBP6, IGLL1, IGLL5, IL12RB2, IL1RAP, IL6ST, ISLR, ITGA2B, ITGB1, ITIH1, ITIH2, ITIH3, ITIH4, KIT, KLKB1, KNG1, KRT1, KRT10, KRT14, KRT16, KRT2, KRT5, KRT9, LAMB1, LAMP1, LAMP2, LBP, LCAT, LCN2, LCP1, LDHA, LDHB, LGALS3BP, LGALSL, LILRA1, LILRA3, LPA, LRG1, LRP1, LTA4H, LTBP1, LTF, LUM, LYVE1, MAN1A1, MAN2A1, MARCO, MASP1, MASP2, MBL2, MCAM, MEGF8, MINPP1, MMP2, MMP9, MMRN1, MMRN2, MRC1, MSN, MST1, MTPN, MYH9, MYOC, NAGLU, NCAM1, NCAM2, NEO1, NID1, NRCAM, NRP1, OAF, OGN, OLFM1, OMD, ORM1, ORM2, OSMR, P4HB, PAEP, PAPPA, PARK7, PCDHGB7, PCOLCE, PCSK9, PCYOX1, PDCD1LG2, PDGFRB, PDIA3, PDLIM1, PDLIM7, PEBP1, PEBP4, PEPD, PF4, PFN1, PGK1, PGLYRP2, PI16, PIGR, PLEK, PLS1, PLTP, PM20D1, PNP, PON1, PON3, POSTN, PPBP, PPIA, PPIB, PRDX2, PRDX6, PRG2, PRG4, PROC, PROCR, PROS1, PROZ, PRSS1, PSG1, PSG11, PSG2, PSG4, PSG5, PSG6, PSG9, PTGDS, PTPRG, PTPRJ, PVR, PZP, QSOX1, RARRES2, RECK, RNASE1, RNASE2, ROBO4, RTN4RL2, S100A12, S100A4, S100A8, S100A9, S100P, SAA1, SAA2, SAA4, SBSN, SECTM1, SELENBP1, SELENOP, SELL, SEMA4B, SERPINA1, SERPINA10, SERPINA11, SERPINA3, SERPINA4, SERPINA5, SERPINA6, SERPINA7, SERPINB1, SERPINC1, SERPIND1, SERPINE1, SERPINF1, SERPINF2, SERPING1, SH3BGRL, SH3BGRL2, SH3BGRL3, SHBG, SIRPA, SLC3A2, SNCA, SOD1, SOD2, SOD3, SPARC, SPARCL1, SPP2, SRGN, SSC5D, TAGLN2, TALDO1, TF, TFRC, TGFBI, THBS1, THBS4, TIAM1, TIE1, TIMP1, TIMP2, TKT, TLN1, TMSB4X, TNC, TNXB, TPI1, TPM3, TPM4, TREML1, TTR, TXN, UBE3B, UMOD, VASN, VASP, VCAM1, VCL, VNN1, VTN, VWF, XPNPEP2, YWHAB, YWHAZ, ZC3H3, ZYX
Column: mmc1.xlsx-Fig2a-Unnamed_1

Genes (473): A1BG, A2M, ABI3BP, ABRACL, ACAN, ACE, ACTA1, ACTB, ACTN1, ADA2, ADAMDEC1, ADAMTS13, ADARB1, ADGRG6, AFM, AGT, AHSG, AIFM1, AK1, ALAD, ALB, ALCAM, ALDH1A1, ALDOA, ALDOB, AMBP, AMY1A, ANG, ANGPTL3, ANPEP, AOC3, APCS, APOA1, APOA2, APOA4, APOB, APOC1, APOC2, APOC3, APOC4, APOD, APOE, APOF, APOL1, APOM, APP, ARF1, ARHGDIB, ART3, ATRN, AXL, AZGP1, B2M, B3GNT2, BCHE, BLTP2, BLVRB, BPGM, BST1, BTD, C1QC, C1R, C1RL, C1S, C2, C3, C4B, C4BPA, C5, C7, C9, CA1, CA2, CACNA2D1, CALM1, CALR, CALU, CAP1, CAT, CAVIN2, CBLN4, CD109, CD14, CD163, CD248, CD44, CD59, CD5L, CD84, CD93, CDH1, CDH13, CDH2, CDH5, CETP, CFD, CFHR4, CFP, CGA, CHGA, CHI3L1, CHIT1, CHL1, CILP2, CKM, CLC, CLEC3B, CLSTN1, CLU, CNDP1, CNN2, CNTFR, CNTN1, COL18A1, COL1A1, COL6A1, COL6A3, COLEC10, COLEC11, COMP, CORO1A, COTL1, CP, CPB2, CPN1, CPN2, CPQ, CR2, CRHBP, CRP, CRTAC1, CSF1R, CSH1, CSRP1, CST3, CST6, CTBS, CTSA, CTSD, CTSZ, DAG1, DBH, DBNL, DCD, DEFA1, DPEP2, DPP4, DSC1, DSC2, DSC3, DSG2, ECM1, EFEMP1, EGFR, EHD3, EIF5A, ENDOD1, ENG, ENO1, ENO3, ENPP2, EXT2, EXTL2, F10, F11, F12, F13A1, F13B, F2, F5, F7, F9, FAH, FAM20C, FAM3C, FBLN1, FBN1, FCGBP, FCGR2A, FCGR3A, FCGR3B, FCN1, FCN2, FCN3, FERMT3, FETUB, FGA, FGL2, FKBP1A, FLNA, FLT4, FN1, FRMPD1, FSTL1, FTH1, FTL, FUCA1, FUCA2, GAPDH, GGH, GLUD1, GNPTG, GOLM1, GOT1, GP1BA, GP5, GPI, GPLD1, GPX3, GSN, GSTO1, GSTP1, H2BC12L, H3-3A, H4C1, H6PD, HABP2, HBA1, HBB, HBD, HBG1, HGFAC, HP, HPR, HPSE, HPX, HRG, HRNR, HSP90B1, HSPA1A, HSPA5, HSPB1, HSPG2, HYOU1, ICAM1, ICAM2, ICAM3, ICOSLG, IDH1, IGF1, IGF2, IGF2R, IGFALS, IGFBP1, IGFBP2, IGFBP3, IGFBP4, IGFBP5, IGFBP6, IGLL1, IGLL5, IL12RB2, IL1RAP, IL6ST, ISLR, ITGA2B, ITGB1, ITIH1, ITIH2, ITIH3, ITIH4, KIT, KLKB1, KNG1, KRT1, KRT10, KRT14, KRT16, KRT2, KRT5, KRT6A, KRT9, LAMB1, LAMP1, LAMP2, LBP, LCAT, LCN2, LCP1, LDHA, LDHB, LGALS3BP, LGALSL, LILRA1, LILRA3, LPA, LRG1, LRP1, LTA4H, LTBP1, LTF, LUM, LYVE1, MAN1A1, MAN2A1, MARCO, MASP1, MASP2, MBL2, MCAM, MEGF8, MINPP1, MMP2, MMP9, MMRN1, MMRN2, MRC1, MSN, MST1, MTPN, MYH9, MYOC, NAGLU, NCAM1, NCAM2, NEO1, NID1, NRCAM, NRP1, OAF, OGN, OLFM1, OMD, ORM1, ORM2, OSMR, P4HB, PAEP, PAPPA, PARK7, PARVA, PCDHGB7, PCOLCE, PCSK9, PCYOX1, PDCD1LG2, PDGFRB, PDIA3, PDLIM1, PDLIM7, PEBP1, PEBP4, PEPD, PF4, PFN1, PGK1, PGLYRP2, PI16, PIGR, PLEK, PLS1, PLTP, PM20D1, PNP, PON1, PON3, POSTN, PPBP, PPIA, PPIB, PRDX2, PRDX6, PRG2, PRG4, PROC, PROCR, PROS1, PROZ, PRSS1, PSG1, PSG11, PSG2, PSG3, PSG4, PSG5, PSG6, PSG9, PSMA7, PTGDS, PTPRG, PTPRJ, PVR, PZP, QSOX1, RAB11A, RARRES2, RECK, RNASE1, RNASE2, ROBO4, RPS27A, RTN4RL2, S100A12, S100A4, S100A8, S100A9, S100P, SAA1, SAA2, SAA4, SBSN, SECTM1, SELENBP1, SELENOP, SELL, SEMA4B, SERPINA1, SERPINA10, SERPINA11, SERPINA3, SERPINA4, SERPINA5, SERPINA6, SERPINA7, SERPINB1, SERPINC1, SERPIND1, SERPINE1, SERPINF1, SERPINF2, SERPING1, SH3BGRL, SH3BGRL2, SH3BGRL3, SHBG, SIRPA, SLC3A2, SNCA, SOD1, SOD2, SOD3, SPARC, SPARCL1, SPP2, SRGN, SSC5D, TAGLN2, TALDO1, TF, TFRC, TGFBI, THBS1, THBS4, TIAM1, TIE1, TIMP1, TIMP2, TKT, TLN1, TMSB4X, TNC, TNXB, TPI1, TPM3, TPM4, TREML1, TTR, TUBA1A, TXN, UBE3B, UMOD, VASN, VASP, VCAM1, VCL, VNN1, VTN, VWF, XPNPEP2, YWHAB, YWHAZ, ZC3H3, ZYX
Column: mmc1.xlsx-Fig2b-Unnamed_1

Genes (129): ACAN, ADAMDEC1, AK1, ANPEP, APOA1, APOA4, APOC1, APOC3, APOD, APOE, ATRN, BCHE, BLVRB, BTD, C4BPA, C7, CA1, CA2, CACNA2D1, CAT, CD14, CD163, CD248, CD5L, CDH13, CDH5, CKM, CLEC3B, CLSTN1, CLU, CNDP1, COL1A1, COLEC11, COMP, CPB2, CPN1, CPN2, CPQ, CR2, DBH, DPP4, DSG2, ECM1, ENO1, F11, FBLN1, FCGBP, FCN3, FLNA, FUCA2, GP1BA, GP5, GPLD1, GPX3, HBA1, HGFAC, HRNR, HYOU1, IGFALS, IGFBP3, IGFBP5, IGLL5, KNG1, KRT5, LAMP1, LBP, LCAT, LCP1, LDHA, LGALS3BP, LILRA3, LPA, LRG1, LTBP1, LUM, MAN1A1, MASP1, MASP2, MBL2, MCAM, MEGF8, MINPP1, MST1, MYOC, NCAM1, NCAM2, NID1, OMD, ORM1, PCOLCE, PCSK9, PDGFRB, PDLIM1, PEPD, PFN1, PLEK, PNP, PON1, POSTN, PRDX2, PRG4, PROCR, PROS1, PTPRG, QSOX1, S100A12, S100A8, S100A9, SECTM1, SELENBP1, SELENOP, SERPINA5, SHBG, SOD3, SPP2, TAGLN2, TGFBI, THBS1, THBS4, TLN1, TNXB, UBE3B, VASN, VCAM1, VNN1, VTN, VWF, YWHAZ, ZYX
Column: mmc1.xlsx-Fig3a-Unnamed_2

Genes (131): ACAN, ADAMDEC1, AK1, ALCAM, ANPEP, APOA1, APOA4, APOC1, APOC3, APOD, APOE, ATRN, BCHE, BLVRB, BTD, C7, CA1, CA2, CACNA2D1, CAT, CD14, CD163, CD248, CD5L, CDH13, CDH5, CKM, CLEC3B, CLSTN1, CLU, CNDP1, CNTN1, COL1A1, COLEC11, COMP, CPB2, CPN1, CPN2, CPQ, CR2, CST6, DBH, DSG2, ECM1, ENO1, F11, FBLN1, FCGBP, FCN3, FLNA, FUCA2, GP1BA, GP5, GPLD1, GPX3, HABP2, HBA1, HGFAC, HYOU1, IGF2, IGFALS, IGFBP3, IGFBP5, LAMP1, LBP, LCAT, LCP1, LDHA, LGALS3BP, LILRA3, LPA, LRG1, LUM, MAN1A1, MASP1, MASP2, MBL2, MCAM, MEGF8, MINPP1, MMP2, MST1, MYOC, NCAM1, NCAM2, NID1, OMD, ORM1, PCOLCE, PCSK9, PDGFRB, PDLIM1, PEPD, PFN1, PGLYRP2, PLEK, PNP, PON1, POSTN, PRDX2, PRG4, PROCR, PROS1, PTGDS, PTPRG, QSOX1, S100A12, S100A8, S100A9, SECTM1, SELENBP1, SELENOP, SELL, SERPINA5, SHBG, SOD3, SPP2, TAGLN2, TGFBI, THBS1, THBS4, TLN1, TNXB, VASN, VCAM1, VNN1, VTN, VWF, YWHAE, YWHAZ, ZYX
Column: mmc1.xlsx-Fig4a-Unnamed_2

Paper: PMC5514433
